Paper: PMC9742853
Gene lists read by software from the paper's tables and supplementary files (Rummagene). Names were converted to human gene symbols, whatever the organism studied; row order is not kept.

Column: mmc2.xlsx-SI_table2new-protein_gene_name
Caption: Supplementary Table 2
Genes (361): ACIN1, ACOT1, ACTMAP, ADCY2, AFAP1L2, ALG2, AMELY, AMY2B, APOBEC3B, ARHGAP31, ARHGAP33, ARHGEF10L, ARID4A, ARL8B, ARMC9, ARMH3, ASB8, ATP10A, BAGE, BBS7, BET1L, BLOC1S1, BMX, BOK, BRF2, BRINP3, BTAF1, C18orf54, C2CD4A, CAAP1, CABIN1, CABP1, CACFD1, CAMP, CBR1, CBR4, CCDC92, CCL7, CD200, CELA2B, CELF5, CENPI, CES1, CHMP2A, CLEC4E, CLIC1, CLN8, CLNK, CLRN3, CMPK2, CMTM7, CNBD2, COX6A2, CPNE9, CRIM1, CSF2RA, CTSC, CYP26B1, CYTH2, DAB2IP, DDR2, DDX19B, DEFB118, DEGS1, DGKG, DHDDS, DHX58, DNAAF2, DNAI1, DNAJB1, DNAJB9, DUSP22, ECRG4, EIF2AK3, EIF4B, EMCN, ERICH5, ESCO1, FAM117A, FAM161B, FAM219B, FAM90A8, FGR, FLI1, FMNL3, FN1, FNIP1, FNIP2, FOXD4L4, FTL, FUBP3, FXN, FYN, GADD45B, GALR1, GCNA, GCNT1, GDAP2, GDPD4, GJB3, GJB7, GJE1, GLYATL1, GOLPH3L, GPATCH2, GPN2, GPR37L1, GPX2, GREM1, GRIN2B, GRPR, GSTP1, GSX2, GYPB, HAND1, HAVCR2, HDAC10, HELB, HERC4, HIBCH, HLA-DRB1, HMG20B, HUNK, IFITM1, IFT70A, IGHMBP2, IGSF11, IGSF22, IL12B, IL1RAP, IL6R, INSM2, IRF4, IRF6, KCNT2, KCTD13, KCTD17, KRT2, KRT33A, KRT6B, KRT73, KRT81, KRT9, LARP4, LDB1, LIN54, LRRC38, LTBP3, MAGEB2, MAL, MALRD1, MAP2K2, MAPK8, MAPKAPK2, METRNL, METTL3, MIMS2, MISFA, MLC1, MLKL, MLYCD, MMP2, MPPE1, MS4A6A, MTF2, MTMR3, MYOD1, NABP1, NARS1, NCAPD2, NDE1, NDOR1, NEK2, NEK9, NFE2L1, NLRP11, NOSTRIN, NOX4, NPIPB5, NR4A2, NT5C2, NUDT12, NUP214, OAS1, OLA1, OPN1LW, OR10A3, OR10X1, OR11H4, OR13D1, OR14L1, OR2W3, OR51A7, OR6S1, OVOL2, OXSR1, P2RY1, PAFAH1B3, PARD3B, PARK7, PCDH11X, PCDH20, PDAP1, PDCD5, PHYHIP, PI3, PIF1, PIK3C2B, PIK3CB, PKM, PLA2G4C, PLB1, PLCL2, PLLP, PMS2, PNOC, POGZ, POLDIP3, POTEG, PPAN, PPDPFL, PPIA, PPID, PRAG1, PRELID2, PRKAR2A, PRPS1, PRSS22, PSD, PSG6, PSTPIP1, PTPN11, PTPRE, PTPRN2, RAB29, RAB34, RAD23A, RBM27, RFX1, RGPD4, RHOA, RIOX1, RNF113A, RNF175, RO60, ROBO4, RPL39L, RPP14, RPS27A, RSPH6A, RTL6, SAC3D1, SALL4, SAMM50, SBK3, SCN7A, SCYGR2, SELENOS, SEMA3E, SEPTIN10, SERPINB1, SF3B6, SGCG, SGPP1, SH3GL2, SH3KBP1, SHANK2, SHCBP1, SHOX2, SLC10A2, SLC10A6, SLC13A1, SLC16A13, SLC25A12, SLC25A21, SLC28A1, SLC2A2, SLC31A2, SLC38A9, SLC6A8, SLC7A11, SLC9C1, SLK, SMCO1, SMIM39, SNRPB, SPAG1, SPATA6L, SPATC1, SPMIP1, SPOUT1, SPRED1, SPRR3, SRSF3, SSBP2, STARD5, STX17, STX1A, SULT1C4, SYN1, TAAR6, TACR2, TAF13, TAPBPL, TBX3, TCTN2, TGIF2LX, TIMM13, TLE3, TLR9, TMED4, TMED7, TMED8, TMEM132B, TMEM177, TMEM254, TMEM68, TMIGD3, TNFRSF8, TNFSF8, TOPAZ1, TP53BP2, TPSD1, TRAF5, TRAPPC2, TSEN54, TSPAN9, TSPO, TTBK1, TTF2, TYRP1, UBA2, UBR3, UGT1A4, UGT1A9, UGT2B11, UIMC1, UNKL, UPK3B, UROD, USP17L3, USP8, VIPR2, VMA21, VPS25, VPS39, WDR46, WRAP73, ZBED2, ZDBF2, ZDHHC2, ZEB2, ZFP36L2, ZFP91, ZKSCAN3, ZNF358, ZNF408, ZNF431, ZNF586, ZNF679, ZNF708
